Paper: PMC12700240
Source: Rummagene, which extracts columns of genes from supplementary tables. Genes are given as human symbols even where the study used another organism, and not in the table's order.

Column: rccm.202407-1454OCS4.xlsx-S2_-_Up_in_HyperARDS-s; rccm.202407-1454OCS4.xlsx-S2_-_Up_in_HyperARDS-symbol
Genes (16): HSPA8 PRKX PPP3CC YWHAQ IL32 PCGF5 MATR3 MAPK9 RPL38 RACK1 RPL32 MRPL19 RPL5 RORA RPL23A RPS20

Column: rccm.202407-1454OCS7.xlsx-S4D_-_Monocytes-HGNC
Genes (2458): CD37 COX7C RAB31 MCEMP1 BCAT1 MIF CTSH CAP1 HLA-F LMAN2 HBEGF RPL5 ANXA7 CHMP5 PPDPF GABARAPL2 TFRC PSMC4 PLEC SH2B3 UBQLN1 EVI2B IRAK1 CCL4L2 DDX17 C9orf78 GSTP1 HLA-B TXNL1 HERPUD1 FUOM PPFIA1 ANXA11 TREM1 OXSR1 PNP CPD RPS6KA1 ATP1A1 HNRNPA3 RSL1D1 NUS1 TMED9 ME2 APLP2 DDX60L TCEA1 SH3BP5 DHX15 PPIF EIF4B HNRNPH1 CWC25 SZRD1 CTSS AP3B1 DHX9 PTPRE PHLDA1 TGFB1 AFF4 KRT10 NDUFB1 RPS23 MAML2 CTNNB1 ELL2 CXCL2 PDCD5 PNKD SELENOT RPS15A APOL6 GNG10 CIRBP CSF1 DPH3 RPS29 KLF4 PSAP SRPRA BUD31 RNPS1 FNBP1 HSPB1 OST4 NSMAF EMP3 ACTR1A NFKBIB PSMD12 ZNG1A OLR1 UQCC5 SNRPB SEC61A1 DOCK2 COMMD5 CANX CHMP2A SPI1 ARLN MED28 NDFIP1 RBM3 MT2A NCKAP1L NDUFB10 ACTR2 SAT1 RPS27 GLRX3 RASSF5 MBP H3-3B SERBP1 TPD52L2 CHCHD7 VCP DNAJC7 ATP6V0A1 SNRNP200 ARF1 MCUB FPGS PNRC1 CD9 NDUFS6 EFR3A WDR45B DAP3 IL1B GLA CIMAP1B GADD45GIP1 RPL4 HIGD2A PSMB2 NAIP RRBP1 CAPZA2 RAB5IF PCBP1 ANKRD10 RPL34 UGP2 AGO2 SRSF4 TRA2A RAB6A COTL1 PGD ETFB PNPLA8 PNISR ALDOA RAPGEF1 SSR1 MLEC AAK1 XIAP BCL3 TMEM123 METAP2 GTF3A PDIA6 ITM2B DDX5 TPM4 ATP5F1B TMEM147 HDLBP UQCR10 HMGN2 CCDC47 MYADM EGR1 CYFIP1 RAB8A HAX1 GRPEL1 EIF2S2 RAP2B HGS TFEC BAX CYTIP BTF3L4 FRG1 RER1 NICOL1 ETFA B3GNT5 LYN STIP1 YWHAZ UBE2E3 ATP5MG TKT ATP6V1C1 MT-ND6 NDUFC1 MS4A6A CFDP1 CFL1 GNB2 STT3B PLEKHO1 UBE2A EHBP1L1 RNF7 GNA15 SPP1 YIF1A NR4A2 CHST15 CTNNBL1 RPL27A ATP6V0D1 RPS8 SGTB SNRPD2 JTB SNX8 SLC75A1 ACADVL SPG21 RHOQ MTF1 TAB2 GYG1 BCAP31 VMP1 PAPSS2 NAMPT USP16 DERL2 TYMP TIMM17A ACIN1 TXNRD1 ACP1 RNF10 METTL9 CXCL16 PAPSS1 H4C3 EIF5 RPL26 UBE2B ATP6AP1 RASSF2 EGR2 SQOR HNRNPAB SUPT6H ZFAND6 PSEN1 ARL6IP1 SOAT1 RALY HM13 HPRT1 CEP170 RHOA TRAM1 CAST ATP5F1D MRPL57 COMMD6 C3AR1 FOXO3 MOB1A EIF3H RBM39 JOSD1 TMA7 USP8 PSMD4 MTLN ADAM9 MTMR14 THBD SDHB TAGAP CAPZB GGNBP2 PIN1 PTPN2 DNAJB6 STOM SLC7A5 VEGFA PSMC1 FBXO7 LILRA2 HNRNPA1 SCAF11 H1-10 RAP1B AGFG1 NCF2 TUFM EIF5A TDP2 CYB5R3 NUDC TNS3 RARA DHRS7 UBE2L6 PRMT2IP TBXAS1 MGLL BID RPL12 ATRX ARF4 SPHK1 RAD21 TAF9 SLC20A1 BRD4 DNTTIP2 ILF3 CLCN7 HSPE1 CSF1R TM9SF2 GSTO1 STAT1 PHLDA2 LAMTOR3 MSN RPS4X UBE2E1 OSBPL8 TRIM25 PHACTR1 CTNNA1 TSC22D4 PDE4B OTUB1 SEC31A SARAF GAK PPIB SYAP1 RRAGD UQCRC1 EEF1D LSM7 UPF2 APOBEC3A MRPS24 MMP19 ATP5MC2 OGFR ETF1 PPP1R18 CXCL3 SNX10 PSMD9 SMIM29 MKKS SH3BP2 KHDRBS1 C11orf98 APOC1 MACF1 RPL37 USF2 TRAPPC3 SSR4 RDX TMEM120A ZYX CCL3L1 ZNF207 PSMD6 ATP6V0B NRIP3 CD47 RNF13 ACAP2 MBOAT7 RPLP2 EREG SERPINA1 SEC13 ANXA1 STXBP2 TERF2IP SSU72 TMEM38B SQSTM1 COX5A GABARAP NUCB1 PRKAR1A ZNF706 EIF3G MAPK1IP1L FOXP1 PRKAR2A HEBP1 RPL6 MFF TMEM59 DPP7 FBRS TINF2 PRELID1 NOP53 RAB5C SRRM2 PPP2CA MAGOH MT-ND3 G6PD CUTA RPL36AL RBMX CDC42SE1 WSB1 NDUFB4 GABARAPL1 PRR13 ATP6V0C DAB2 HMGB1 PDCD10 MGAT1 DNAJC15 OAZ1 SNRPD3 SUMO3 WBP2 SCAND1 RPS7 DDAH2 HSPA5 ALCAM HEXB RGCC JMJD6 COX7A2 MT-CO1 OS9 LITAF IFITM1 CD44 RILPL2 LGALS8 TNFRSF1B ALOX5 SEC14L1 RPL9 MARCKSL1 HADHA MRPL43 PEA15 EFHD2 ICAM1 LILRB3 RPS24 SIRPA PSENEN SERPINB8 MRPS21 PI3 S100A11 PDCD6 PLPP3 CNIH1 EMP1 CHURC1 MIEN1 PLXNC1 FPR2 BTG1 HDGF IRF2 ASPH SYPL1 NSA2 DUSP4 ATXN1 IRF2BP2 TPT1 MTIF3 DMXL2 DENR CHD1 AREG SRA1 MAP2K1 ACTG1 NAA10 TNFAIP6 NDUFB5 STARD3NL AK2 CUX1 FNIP2 PPP2R2A LGALS3 FCN1 TXN2 RIN3 ENY2 BCKDK BTF3 SF3B2 UQCRC2 HIPK1 HIGD1A RTF2 SMARCA5 GRN MAF1 AATF RPL38 HSPA1A SMAP1 JARID2 NABP1 MRFAP1 RIT1 TMEM230 NDUFS7 CTSL COX19 EIF1B CALM1 STK17A ETS2 TOP1 ANPEP DCXR NDUFV2 SEC61B EIF3I RBX1 USP15 CALM2 ITSN2 PIK3R1 ANXA6 RALGDS REX1BD SMCO4 LIMS1 CCDC88A ABR CORO1C DDOST DCTN2 MICOS10 EIF3J ALOX5AP TTYH3 SLCO4A1 PPP4R2 DPYSL2 CDK2AP2 NUP62 FAM32A RPL17 RPS21 HNRNPA0 RNH1 ANKLE2 SLC6A6 SPEN CCL7 REEP5 KDELR1 ARL8A SAP30BP TUBGCP2 ACSL1 ELF1 CUL4A HCFC1R1 YKT6 ASAH1 NBN SELENOS RWDD1 PSMA2 UXT HCK RPL31 NBPF26 SERPINB6 RSRC2 MOB3A NFKBIZ VCAN MYL6 UBB AMPD3 ERCC1 SNF8 TRAPPC1 TFE3 HNRNPU SMS PPP6C WIPF1 SMIM3 CHMP4B TMSB10 AHCYL1 CYC1 PRPF8 FDX1 STX4 CSNK2B EML4 NFKB1 NSRP1 SNRPE NAA50 KDM5A RTL8C SPPL2A HAPSTR1 CD55 ZNHIT1 CHIC2 IFNAR1 CRIP1 TIMM13 UBE2L3 RAB7A POLE4 YIPF3 XRCC6 UQCRQ RPL18 TSC22D3 MARK3 RPS14 SLAMF7 NACA NAP1L1 MAT2A PAPOLA RESF1 SVBP GET3 CYP1B1 JUND CTSZ DOT1L PSMC3 MT-ND4 ZFP36L1 POU2F2 C18orf32 DNAJB1 IRF1 RRAGC NDUFS5 SF3B5 SDF4 EMC6 RPL10 DYNC1I2 LCP1 MID1IP1 SLC11A2 RPLP0 LYRM2 NFKB2 ATP5F1A YTHDF2 TRAPPC5 EP300 PNPLA2 NOSIP NECAP2 RPL32 RPN2 TUBA1C MXD1 AIF1 RHBDD2 FKBP1A CCNI RPL21 G3BP1 RPS6KA3 CCT5 MTHFD2 QKI KIFC3 TMEM50A EDF1 OCIAD1 UBA52 SYNGR2 HADHB RAB11A GLMP CREBRF RPS16 SRSF2 CHCHD1 GNB1 CD68 GNAI2 ITGB1 MRPS18C APH1A PSMA4 TBCA VAPA CRADD RAB8B TMEM258 MAPK1 CTSD RPL35A MGST1 IL3RA CWC15 MORF4L1 ATP6V1E1 SLC25A37 SLC43A3 MRPL23 SLC16A10 JAK1 SLC31A2 RPS15 SOD2 NUMB COPA MAFG MYOF RBM8A HNRNPH3 LSM4 ERGIC3 HEXA GDI2 MAN2B1 ZNFX1 PACSIN2 SMG1 BLOC1S6 ILF2 BCL7B HIF1A ETV6 CYB5R4 CARD16 PSME2 PTPN1 CD99 UBR4 SLC43A2 NDUFB11 COMMD8 LPCAT1 RANBP1 DYNC1LI1 OTOA MAP4K4 RPL10A SRP54 GPI ACOT9 RNF11 PPT1 PPM1G RXRA RTF1 NINJ1 APRT NDRG1 LDHA BCL10 NPC1 POMP ILK SQLE HLA-DRB5 SSR3 GTF2A2 CYSTM1 TNFRSF1A RTRAF EPN1 NOL7 TOX4 RASGEF1B DUSP6 LY6E MTCH1 HCAR3 MTX1 RSU1 BNIP2 ARGLU1 ALKBH7 HPCAL1 ATP2B1 ARID4B ZDHHC20 RPL14 TIMM17B FXYD5 COX6C POLR2J ZFP36 CISD3 LGALS9 RTN4 TSC22D1 PSME1 HSPD1 REL SEC11A SCARB2 YBX1 TDG C11orf58 RAB5A EIF1 RNF145 PAK1 IDH3G PPIG TMEM33 SF3B4 OPTN ARHGDIB ARF3 HTATIP2 LRRC59 TPM3 SDC4 PHC2 ERP29 MARCO RPL22 PPP1CB PSMB5 ZFAND3 BASP1 S100A9 CD48 ATG12 CTDNEP1 SRSF11 SASH3 SLC16A6 NDUFB3 GPR108 EHD1 AP2M1 BCL2L1 GRINA ASAP1 MNDA ELOB TUBA1A HIPK3 SAMHD1 MFSD1 LRRFIP2 ATF5 ZC3H15 COX6B1 AURKAIP1 DYNLRB1 TUBB4B AHNAK CHCHD2 CTSB TAOK1 MT-ND4L CD86 NAA38 IFITM2 RNASE1 IRF8 PDIA3 FAM177A1 TMSB4X RPL23 ST3GAL1 SNRPC ABHD12 ATP5PF KDM6B WDFY1 U2AF1 TPP1 EIF4G2 DDIT4 KCNN4 SELENOK SNRNP70 RPS5 ABTB1 MRC1 CDKN1A NIBAN1 BSG VSIR BORCS7 PTTG1IP LTAP1 STX7 XRN2 SH3KBP1 CLEC5A SEMA6B PTGER4 CORO1A CPVL CFP PHF20 CLK1 SMIM12 LAT2 GNB4 SDS LRRFIP1 ARFGAP3 CCL20 TMED10 HNRNPL CELF2 DRAP1 PTPN12 ARPC2 GYPC ST13 TLR2 KIAA0930 PAG1 FCGR3A EIF4E2 C5AR1 LRP10 RPS11 CAPN2 LAPTM5 ZNF655 MYO9B LARP7 HAVCR2 CDC37 NR4A1 MYD88 RNF149 CYRIA EIF3A UBALD2 CASC3 SSB SUN2 LAMP2 FBXL5 GCA PDIA4 EIF4A3 MT-ATP8 NFE2L2 PSMD8 SNRPG CYBA NUP214 NUP58 TRA2B LSP1 CXCL8 MTCH2 GBP1 DOK2 C9orf72 TLE3 SRP9 POLR2E ORMDL2 VAMP8 EIF4G1 VPS26A THBS1 BPTF PABPC1 ZFAND5 TNIP2 H2AC19 TNFAIP3 AFTPH NDUFB6 BTG3 PSMF1 MTSS1 PFKL AKR1A1 DDT MYH9 BLOC1S1 MCOLN1 POLD4 SIVA1 APBB1IP C1D BBLN CEBPZ RHEB SERPINB9 TMEM70 YME1L1 TBC1D2 RAP1A NAPA DERL1 TMBIM1 MDM2 UQCR11 CD84 GK TOMM22 RAB20 RPL13A ITPA PABPN1 CPEB4 MRPL41 HSD17B4 PGLS PCMT1 ZMAT2 MAPKAPK2 GGA1 ARAP1 CCT4 ZFP36L2 DIAPH1 KTN1 CGGBP1 ATF3 MAP1LC3B ATP5PO TNIP1 GPX4 DDX24 AUP1 CD14 CD46 ATP5MC1 GTF2F1 MMP24OS YBX3 MAP7D1 SRSF5 ANXA2 C1orf162 KIF5B PPP1R12A GLTP PIK3AP1 RGS10 ARL6IP5 RGS2 RALB CCT6A EFCAB14 RPS10 AZIN1 ARPC4 NEDD8 PSMA6 PPP4R3A ATP5MK ARID5A ATP5F1E HLA-A GOLGA7 SEC61G DDIT3 MT-CYB UBE2I XBP1 S100A8 GNPTG LAMTOR5 TSG101 GPR183 GPBP1 MIER1 PPARG VPS37B S100A6 MIDN PPIA DNAJC8 FCAR NIPBL CASP1 UBE2Z OSTF1 SHTN1 NFKBIA SRGN VAMP3 LST1 CCT7 RNASEH2C IL1R1 AP1S2 PPP2R3C ARF6 PLEK VAT1 SNX6 FUS PRRC2C SRSF3 UBXN4 TIPARP GMFB FOSB PTAFR KPNB1 CCDC124 LY96 CD53 PRKCSH CLTA HSP90AA1 METTL26 RPL36 SNX9 RAB10 STK10 RPS3A ENG MARCKS NOP10 STAU1 FKBP2 CLIC4 ATP6V1D EIF3M PTGS2 ABRACL THOC7 OTUD1 ANKRD11 CNDP2 ELOC SNX1 BZW1 ZMIZ1 EIF4E TMBIM6 BCLAF1 COX5B PPP2R5C CCL2 RTN3 CD151 ATP6V1F TOMM20 CORO1B VPS35 TM4SF19 RHOC HCST XRCC5 NTAN1 MCTP1 CAPRIN1 MAPK6 UBE2D2 CASP4 IER3 MRPS34 MPEG1 PA2G4 EIF3L KYNU RPS19 TOMM5 ATP6V1H ACSL3 LAMTOR2 EIF3E DDX6 GLUL DAZAP1 PCNP SKP1 R3HDM4 ARHGEF2 LGMN SPCS2 NCEH1 VTI1B HK3 CSTA HSBP1 KLF2 CFD SPAG9 MGST3 RPN1 FKBP15 NR3C1 SRRM1 APOBR ACTR3 QSOX1 DAZAP2 SRP14 CAPZA1 FURIN SUPT4H1 DCTN3 H2AZ1 ARHGAP18 FLOT1 PTP4A1 HSPH1 NUCKS1 RSRP1 EZR HNMT PPP4C TMEM127 ALDH2 GM2A FAM107B RABAC1 HBB RBM17 TAGLN2 RAB14 NDUFA12 CARD8 BATF MTPN PLAUR SUSD6 RAB21 EEF1B2 LSM10 CYTH4 GSPT1 BLVRB ATP5ME VDAC1 ACTB JMJD1C CMIP RBBP6 SNU13 TIMP2 MBNL1 RYBP TOLLIP WARS1 NDUFA3 CSF3R WNK1 SPTY2D1 TAF7 DOCK10 GMFG FLII IFITM3 UFD1 COPB2 TIMM8B MS4A4A ENO1 MS4A7 SEC22B PSMC6 COMMD4 SLC25A5 PSMD13 NRBP1 ATP5MJ SREK1IP1 MAPKAPK3 RPL19 ERGIC1 RABGEF1 ARL4A CISD2 PSMD11 COX17 THAP2 GTF3C6 CSF2RB HP1BP3 STMP1 PDLIM7 CIAO2B DEDD2 PRDX6 UFM1 BEST1 DDX21 PSMB9 NONO ZEB2 NDUFA11 TMEM183A PHPT1 TMOD3 SERPINB2 STK17B POLR2G SERINC3 WDR83OS YWHAB CNOT1 ADM CALR CHMP2B ADGRE2 LSM14A FOSL2 TSPAN14 ATOSB RAD23B TNFAIP2 TMEM219 CYP27A1 ISG15 CAPNS1 OSER1 JUN LYAR SLTM MT-CO3 MT-CO2 PSMB6 SHOC2 KRTCAP2 ATG101 MAP3K2 DNAJA1 ELOVL1 PAFAH1B1 NBPF19 EAF1 EIF1AX NEU1 H2AZ2 SFPQ CIAO2A CNN2 CD81 SHKBP1 APP SERP1 TGIF1 USP3 PDE4A ISCU SLC25A3 FAM204A PRDX5 HSPA8 NPTN SPINK1 RGS19 PPP1CA ADRM1 PSMB10 STAG2 OSTM1 PFDN1 SF1 P2RX7 ADA2 PTMS SUGT1 RAB1B CDC42 COX4I1 CHD4 LIPA COX20 STX3 FMNL1 CYBB KCTD20 MPHOSPH8 ARF5 ARHGAP30 IL1R2 TNFSF13B SLC25A13 IL10RA ATP5IF1 ARPC3 NUTF2 TCF25 AIMP1 PARVG VPS28 RPL27 CD83 HBP1 DPM3 MRPS6 EIF4A2 TNIP3 ZFHX3 BRK1 PDXK UPP1 PLK3 TMCO1 PPP1R15A TAPBP ARRB2 GNG5 FNDC3B TMEM14B DSTN EMILIN2 SLIRP RBIS PRNP SEPTIN7 MRPS16 KLF9 FBL EIF5B B4GALT1 PIM1 IL7R NELFE TAX1BP1 RPL41 PER1 NPEPPS YWHAQ SMCHD1 TMED2 TET2 BCL6 WASF2 PIM3 SGK1 CXCL1 RPS9 POLR1D ANP32B MORF4L2 TMF1 ANAPC16 GNS ERBIN PBRM1 PFKFB3 IER2 CALU FLNA CXCL5 ZBTB7A UBE2F PFDN5 SNRPD1 NDUFB8 GHITM TACC1 CLTB LEPROT POLR2L TMEM179B BST2 PFN1 PLA2G7 EMC7 MTHFS SEM1 CHMP1B SNX17 BLVRA TMEM167A CYTH1 GSR UBL5 TAOK3 ACTN1 TSPO DDX18 CNBP KCTD12 CHMP4A LACTB ZFAND2A JPT1 AKAP13 SYNCRIP VOPP1 KGD4 DNAJC3 DNAJB11 MAP3K20 S100A10 SKIL VAMP5 PARP14 TBC1D7 OXA1L SERF2 MAP2K2 LILRA5 SRSF9 COA3 NLRP3 MICU1 SAR1A RPL29 CTSC NRBF2 PRPF38B PTMA SLC7A11 MAFB LILRB2 PFDN2 CST3 TNFRSF14 B4GALT5 HNRNPM G3BP2 RAN BAZ1A SLA RPL7A GPR84 SERTAD2 TBCB GRAMD1A STAT3 RIOK3 ZNG1B SLC7A7 PSMB7 LHFPL2 RNASET2 N4BP2L2 PAIP2 COX14 RBM23 DGUOK AP3S1 COXFA4 RPS6 LASP1 TALDO1 LDLR PJA2 RPL36A SYF2 ROCK1 POLR2K CALCOCO2 FIBP PDLIM5 PLD3 VASP DICER1 SRSF10 GLUD1 SND1 CFLAR PECAM1 CAMTA1 PRMT2 VPS29 PGS1 ANKRD28 SKAP2 RAB11FIP1 IFI27L2 RPS25 NRAS NADK ATP5PD STUB1 ZFYVE16 PPP1R11 TTC1 PSMC5 PLXDC2 RNF181 FUNDC2 ADSS2 SEL1L NBPF14 NCF1 MRPL28 RBPJ RPS27L OSTC DUSP3 SYK ABCA1 MVP DPYD BACH1 FKBP8 STRAP SUMO2 AGAP3 NDUFA2 FIS1 RNF130 POLR2F FAM120A IRF7 CACYBP LRRC25 HOOK3 HPS1 SMIM26 MACROH2A1 COPB1 PLEKHM2 FCGR2A RPS18 VMA21 ATP13A3 LSM3 ACSL4 RP2 CCDC59 TRAPPC2L RALBP1 TRIR DHX36 BRMS1 ATP6V1B2 TAF10 CLEC4E NDUFAB1 CSDE1 CMTM3 RPL7 MESD ATF4 GNG2 TPST2 DBNL COPE TAF11 GNAI3 ATP5MF SURF4 RPS28 SELPLG MT-ND5 RPL35 BIRC2 NCOA4 TRMT6 MPP1 HNRNPC SNRPB2 TMEM165 MRPS5 HNRNPUL1 GADD45B LMNA ATP1B3 UQCRB ARPC5 ARHGAP26 IFNGR2 LILRB1 COX6A1 RAC2 MDH1 VSIG4 CBX3 SLC3A2 PRKCD COX16 MMP14 ARHGAP4 IFI16 PILRA RRP7A SLC2A6 SNAP23 TMEM259 FYB1 RAB18 SPNS1 RNASEK UQCRH SPCS3 THRAP3 EIF4EBP1 PLBD2 ZNF385A NHP2 RBM25 LAMP1 PLEKHJ1 CEP350 RAB1A FXR1 HSPA4 TMEM256 UCP2 P4HB FBXW5 RPS3 HLA-DQB1 VPS13C NDUFA1 SELENOW IDS BECN1 VDAC2 MED13 NUCLEOLIN SAT2 HLA-C SUMO1 RELA BTG2 MYL12A VIM SOCS3 RPL37A ATP6V1A SLC25A6 MMADHC SETX IER3IP1 GPSM3 RENBP MYDGF HSP90AB1 NQO2 GAPDH SH3BGRL3 ITGA5 SNX3 TLN1 LAMTOR4 SDF2L1 SDC2 FKBP5 RB1CC1 NCOR1 NDUFA13 FOXN3 CDC42EP3 LYZ PGAM1 AP2S1 KXD1 ITGAX UQCRFS1 MANBA INSIG1 OGA HLA-DPA1 IRAK3 RPS12 YWHAE MRPL14 ATG3 CTSA MRPL47 NSFL1C DDX46 ERH CLIC1 THEMIS2 ZNF106 DARS1 EPC1 ESD UBE3A AKIRIN2 AMDHD2 PCM1 POLR2A YY1 RNPEPL1 MLX RALA PRXL2C DNAJC5 UBE2J1 GPCPD1 CCR1 TIMP1 ABHD2 TUBA1B EWSR1 RPS27A PTBP1 CCNL1 SLC12A6 SNRPF PSMB8 MAP3K8 ARHGEF1 LAIR1 PUF60 TANK BRD2 XPO1 DENND10 PSMA1 UBE2E2 RGL1 MRPL20 LTBR MRPL27 CRTAP GNAS SAP18 CD74 FAAP20 CD58 GATAD2A CHCHD10 SRP72 HLA-DMA HMGN1 PKM IL1RN HSPA9 FBP1 TMBIM4 DUSP1 LENG8 TLNRD1 TXN CSNK1A1 NRP2 SLAIN2 SSR2 UBE2V1 GMIP AP3D1 JOSD2 ATP5MC3 TOMM7 C14orf119 UBE2N UBA1 LAGE3 SMIM7 LAPTM4A MT-ATP6 PET100 SET SMDT1 SON SERINC1 NDUFB7 RPL30 PID1 STAB1 NDUFAF8 ARPP19 ATP6AP2 CEBPD RAD23A PLIN2 KPNA4 PELI1 PTK2B SDHC BNIP3L ZC3H12A CIB1 LYPLA2 MECP2 CSTB PLSCR1 ITGB1BP1 PNRC2 COX7A2L MYO1G NDUFAF3 MMP9 YWHAG TAP1 LCP2 CD52 FABP5 ATP6V0E1 ERICH1 IGSF6 IFI6 PHF11 SLC16A3 EMC3 IPO7 CKAP4 ADAR CLEC2B FAU CXCR4 COMT SLC38A2 WASHC2C CD59 BCL2A1 NKG7 PTP4A2 SERPINB1 PSMB1 HNRNPH2 PARK7 CDC50A FAM133B TRMT1 RPS20 DNM2 RPLP1 MRPL51 EEF1A1 RSL24D1 GLIPR2 CD82 BLOC1S2 ANXA4 IL2RG DOCK4 ACTN4 RUNX1 GRB2 CD2BP2 MAP2K3 EVI2A ABL2 ANAPC11 CITED2 DYNC1H1 IFNGR1 CARD19 RRP12 EHD4 MRPL54 CMPK1 MCRIP1 HCLS1 EMD OGDH GPR137B DNPH1 TOM1 ERP44 CD63 HMOX1 EIF3D FTH1 PGK1 ARPC1B SSNA1 PDE4DIP LSM6 PKN1 PREX1 C1QBP STK4 DEK PRDX1 IRS2 TMEM9B CNIH4 CMTM6 MTDH PTPRJ ATXN2L PPP2R1A IQGAP2 C1orf122 COPZ1 CNPY3 ACP5 RHOB PHB2 ADIPOR1 USP4 TMED5 AP2B1 YWHAH ADAM10 CSK PSMD2 ANKRD12 ANP32A EEF1G LILRA6 HLA-DPB1 NARS1 RNF144B HSP90B1 IRAK2 RPL22L1 CHMP3 DAD1 KLF3 LRP1 IMPDH1 CHP1 NPM1 PARVB ENSA LYST TXNDC17 NDUFS8 CCL3 GOLGA4 CCT2 MKNK1 PTPRC DYNLT1 NCOR2 VPS4B PNPLA6 RPL23A ABCF1 RAB2A RANBP2 CAPG GBA1 TRAF1 SSBP1 COX7B COX8A WDR1 STK40 RPS26 PLEKHA2 TYROBP ADAM8 CMTM7 TRMT112 TNFSF14 PPP1R15B STX11 ARL6IP4 CD36 NR4A3 KLF10 SWAP70 CELF1 HLA-E WDR26 ANXA5 HSD17B10 PYURF PITPNA P2RX4 RAC1 YPEL5 SP100 C6orf62 EID1 CD300E TPR SRP19 RNF213 NDUFA6 CSF2RA AKIRIN1 POR NEK6 SLC11A1 SHISA5 FNIP1 SDCBP IFI30 HMGA1 UBE2D1 NME1 RIPOR2 MAGT1 GNAQ RPS19BP1 GAS7 MLF2 CSGALNACT2 NANS SAMSN1 SDHD BRI3 WAC CREG1 GRK6 RPL13 PTGER2 FGFR1OP2 TUBB UBC AQP9 ROMO1 HSPA1B SLC25A24 PLIN3 SLC15A3 FOS UFC1 DBI ATP2A2 MYO1F RBMS1 LSM12 EMC4 NAGK RAB13 SEPTIN9 DRAM1 HNRNPA2B1 NOTCH2 WTAP IFRD1 LLPH CDC26 CHD2 NDUFS2 DOK3 LTA4H RBBP4 RAB32 IL4R TUT7 B3GNT2 IL17RA PAK2 WAPL IAH1 CCT8 NDUFB2 SLC25A39 SRSF7 DNAJA2 A1BG PPP1R2 DUSP2 ADAM17 STAT6 LGALS1 COA6 UBAP1 MT-ND2 PTBP3 PDCD6IP PABPC4 RPS2 TNFAIP8 WAS CLINT1 GLG1 FAM50A VAMP2 LRPAP1 CD164 MRPL52 MAPRE1 CHCHD5 RPL15 FTL HIPK2 USP12 IK ARID5B TES ZFR HNRNPF PYCARD PSMD14 RPL3 RPL18A PCBP2 CEBPB NPL ITGB2 G0S2 RFX2 NDUFB9 ATP5F1C NIBAN2 ADAP2 CLIP1 RETN RACK1 CD93 TRIB1 B2M SH3GLB1 PIK3R5 PPP1CC LYSET SEC11C TGFBI YTHDC1 NECTIN2 NCF4 CCT3 NENF ARHGAP45 CYRIB SH3BGRL PTPN6 SRI C12orf57 EIF4A1 LPXN SPCS1 SNW1 KCNAB2 GCLM RPL8 PEPD PLEKHB2 FYRD1 CLEC7A AGPAT2 PEBP1 MRPS15 ADPGK SLC39A8 ATOX1 CCRL2 EXOSC4 IVNS1ABP MICAL1 LYPLA1 SPAG7 MAD2L2 RPL39 EIF6 ARHGDIA SELENOF GLRX DOCK5 CYCS TRIP12 PTGES3 ARIH2 UBXN1 PICALM PSMD7 EIF4H UBE2K PSMB3 PRPF40A TCP1 LILRB4 CPM RPSA PCF11 MDH2 HNRNPR CD300C SF3B1 PLP2 M6PR TAF1D FPR1 MANF PRPF6 KMT2C HLA-DQA1 MAFF HSD3B7 CKLF ID2 SLC2A3 SEC62 CENPX WASHC4 UBE2R2 COXFA4L3 IQGAP1 HPSE CERT1 SGK3 GPNMB RBM47 RPL24 EIF3K PDAP1 NR1H2 GOLPH3 PUM1 RNMT ERO1A PLEKHO2 TMEM208 PRKAG2 EIF3F EIF2S3 SUB1 MFSD12 AP1B1 GSN AMD1 TGOLN2 H2AJ H3-3A FAM174C GBP2 TWF2 UBE2D3 CREM PSMA7 FERMT3 SUPT5H AHR FNDC3A S100P SERTAD1 HNRNPDL FCER1G ZBTB43 PSMB4 PSMA3 TCIRG1 KRAS PRDX3 FCGR1A PHF20L1 TPI1 TUBB6 ABI1 ATP5PB CMC2 ATP6V1G1 GNA13 MEA1 RC3H1 S100A4 FGR WASHC2A CD163 DYNLL1 TPRA1 SF3B6 RPL28 TM9SF3 TMEM167B AGTRAP SFT2D1 KMT2E SPART GDI1 RBM42 RNF19B CCL4 KATNBL1 BAG1 TXNIP DDA1 SCAMP2 HK1 RBCK1 COPS9 MICOS13 PRKCB ARL8B IL6R HINT1 GNPDA1 RHBDF2 HLA-DRB1 DSE COLGALT1 IL10RB RELB C19orf53 RHOG SELENOH SMAP2 OGFRL1 DDX39A METRNL IGF2R LAMTOR1 CSNK1D TLE5 PSMD1 DUSP23 RNPEP BAG6 DIAPH2 MYL12B MT-ND1 KLF6 MAP3K11 MCL1 BIN2 U2SURP H1-0 RPL11 NRDC BANF1 ADGRE5 LSM8 JUNB MRPL33 FCGRT RPS17 CSRNP1 RIPK2 CALM3 GSTK1 DDX3X HLA-DRA GUK1 NDUFC2 IER5 GLIPR1 MED10 RAB11B TSLIG1 HNRNPD CDV3 SOD1 RPS13 NME2 DENND5A ITGAM S100A12 EEF2 SNX2 ZNF267 BOD1L1 GSK3B LAP3 HNRNPK BHLHE40 NPC2 KDELR2 PSMA5 CLTC ACSL5

Column: rccm.202407-1454OCS7.xlsx-S4E_-_Neutrophils-HGNC
Genes (785): RPL26 MECP2 H3-3B UBA52 ARHGDIA JAK1 TCIRG1 HBB MT-CO1 N4BP1 RANBP2 SH3BGRL3 RPL15 GABARAPL2 BCL3 FNIP1 RAB1A CEBPB CAPZA2 GNB2 RAB7A DUSP1 SLC15A3 TRIM25 HNRNPU CLEC2B LCP2 RPL41 GBP1 RPS19 PSME1 UPP1 SHOC2 OAZ1 FYB1 CDC42EP3 AIF1 C3AR1 ABHD5 DDIT3 B4GALT5 GPSM3 STK4 EDN1 CREBRF TRIB1 WSB1 NDUFB1 SLC12A6 IL2RG CD68 PRKCB RPS12 FUS ITGAX FNDC3B DDX5 FKBP15 SGK1 ACTR3 IL1R2 RAB31 SRGN EHD1 S100A10 SRP14 PPP1R18 CAP1 PLAUR VAPA TPM3 SUB1 HNRNPH2 CFL1 WTAP H2AC19 TPT1 RPL38 MGAT1 DNTTIP2 ZFP36L1 CHCHD2 ABTB1 UBALD2 TCF25 CYRIB CCR1 SOCS3 CD53 CNBP TYMP LY96 BCL2A1 TLN1 RPS24 AKIRIN2 CYTIP ANXA1 GUK1 MTPN PTK2B EEF1D SERINC3 LSP1 S100A11 PLSCR1 SRSF5 UBL5 CSF2RB SKAP2 LIMK2 ANKRD12 TGFB1 TPP1 CYSTM1 HLA-A LDHA ATP6V1D KLF4 CYB5R4 FCGR3B NCF2 NFKB2 IL1RN S100A9 HCAR3 DENND3 MYO9B FCER1G GADD45B NACA TAGAP RPL32 HLA-E ISG20 RPL8 CXCL8 YWHAZ COX7A2 ARPC3 ETF1 RRAGC COX17 ARPC2 BACH1 MIF NOP10 MAP2K3 ATP6V1E1 HNRNPA3 PIK3AP1 ARPC1B NCF4 B3GNT5 TIMP1 MT-CO2 SLC16A3 SP100 TMEM258 NBN LPCAT1 EIF1B HM13 SKIL GNG10 PSAP CD55 CCL4 KMT2E XPO6 SF1 ATP6V1F EIF5 ARLN MAP4K4 GBP5 MYL6 ADGRE5 RNF145 KLF2 S100A4 MT-ATP8 MCOLN1 MCEMP1 FTH1 ACAP2 LTAP1 PFN1 ELF1 RPS3 PPP1CB TAPBP SLC43A2 ARRB2 CALM1 ELOB CCNL1 SEC62 TSPO CPEB4 NSMAF CCRL2 CD44 RPL28 BTG1 MYO1F EIF4G2 CCL20 MT-ND2 SNX10 STK17B CLIC1 FAM177A1 PPP4C COX4I1 PRR13 RTN4 POR RPL36 MAFB TMA7 MYL12A PDE4B BCL6 RPLP2 PLEK PPIF NR3C1 RPL12 RPL11 RIPOR2 PRRC2C GRN CCL2 MSRB1 NDUFA1 RAB20 RPL34 RPL36AL HLA-C BLOC1S1 TXNRD1 CD48 TAGLN2 FKBP8 CTSC FTL SORL1 RPS15 IFI30 TNFAIP2 LAPTM5 DOCK5 NABP1 CCL4L2 SLA PHACTR1 IRS2 RBM47 OSBPL8 PHF20L1 SERP1 AQP9 DDX17 TMBIM4 CTSB RPL21 CEBPD SAMSN1 RPL9 NFKB1 R3HDM4 OST4 LILRA5 SAP18 ATP2B1 COTL1 PSMA7 TNFAIP6 RPL6 COX6A1 GNG5 CXCL16 LTB CORO1A MSN ACTN1 PNRC1 ARAP1 RPS11 C5AR1 BAZ1A RPS16 TPD52L2 LRRC25 ZFAND5 SON HCLS1 IRAK3 ATP5MJ LACTB ANXA5 ADAR M6PR INSIG1 FAU CTSA TUBA1A UBR4 MCL1 POMP CLEC4E CXCL1 PSMB9 APOBR CSNK1D RPS26 MBOAT7 ZYX SLPI TNFRSF1B SLC3A2 MAML2 OTOA FCGR1A TMBIM6 CSTB GRINA RPLP1 SEC14L1 MORF4L1 HMGB1 MYADM BZW1 STX4 RPL10 YPEL5 RAC2 ROMO1 PROK2 PFDN5 TRMT112 CPD SQSTM1 FOSB NPC2 PGK1 RPL39 CXCR4 PLEKHB2 SHKBP1 LITAF ACTR2 CSRNP1 RELB ATP6V0E1 ZFP36 RPS25 NRDC BID APOBEC3A HNRNPF HSBP1 RPS21 RILPL2 PI3 RPS28 RPS8 FNDC3A RAB5IF SKP1 ATP6AP1 UBB H3-3A LAMTOR1 RPS23 S100P HNRNPC ERBIN VASP IL18R1 GK PAG1 IRAK2 PCBP2 SERF2 MT-ND5 MT-ATP6 TANK TRAPPC5 ANP32A COXFA4L3 CAPZB CHMP2B CHI3L1 TYROBP GSTO1 CHMP2A LMNB1 RPL35 GABARAP SARAF DDX60L RPL37A CAPZA1 VPS9D1 TNFSF14 JMJD1C RAB2A HCAR2 ATP13A3 IL1B TDP2 HSP90AA1 KLF6 DNAJC8 KDM6B SLC6A6 MBP RPS2 TBC1D2 SCAF11 CTSD PDLIM7 PRDX1 ARHGEF40 FERMT3 IER5 UQCR11 FNIP2 SERPINB1 CCL3 IGF2R PLAU LST1 PIM3 RHOA SGTB NFKBIA CD37 DNAJA1 TPI1 RPL37 CD82 MOB1A RPS3A NFKBIZ APLP2 HNRNPA2B1 IFNGR2 RPS10 GPX4 LILRB3 GPCPD1 ARPC4 RPS27 RPL14 IFRD1 HCK DAZAP2 TNFRSF1A CCL3L1 RIT1 ICAM1 ATP6V1G1 MXD1 RPL18 RPS13 IFITM2 MAP1LC3B ATP6V1C1 PIM1 UBE2D1 ARPC5 LGALS3 GABARAPL1 AGTRAP FOSL2 UBE2D3 ATP5MG DDX3X MAPK6 DMXL2 DDX21 GLUL MT-ND3 RPS9 MPP1 ATG3 LCP1 ARHGAP26 CLEC7A RAP1B VMP1 EVI2B ZEB2 RPL18A PET100 RPL30 FPR1 SVIL LYZ RBM39 IER2 BRD4 RHOG LYN IL17RA TAF7 PTPN6 CD63 STK10 HSPA5 MARCKS STAT3 ADGRE2 FBXL5 CLTC PPP1R15A PLXNC1 PPP4R2 EML4 G0S2 SMCHD1 RAB10 GLA FCGR2A RPS14 NBPF26 GLIPR2 FAM50A YBX1 KRAS CASP4 BATF MT-CYB DSE HLA-B ITM2B MIDN PRKCD TLR2 BTG2 IFNGR1 IFI16 TMEM154 PLK3 ZFYVE16 DYSF RNASEK PGD SLC25A37 CCNI ALDOA RNF130 SPI1 TMSB10 CREM CMTM6 SH3GLB1 ADGRG3 MAFF TPM4 IFITM3 B2M ALOX5AP ATP6V0D1 CFLAR LGALS1 GNG2 JUN CYTH4 PLIN2 LAMP1 SLC25A13 IFITM1 TSC22D3 COX5B MYH9 UBE2B EMD RALGDS S100A8 RPS6 SEC61B STXBP2 PLPP3 GRAMD1A ENO1 PGS1 JUND PABPC1 WIPF1 RPS7 LAMTOR4 DENND5A PKM GCA RHOH GNAI2 ASAH1 CXCL2 EXOSC4 VIM CLTA NADK PILRA ATP5F1E ELOC ATP6V0B CWC25 ATP6V0C CAPG SAT1 HSP90AB1 CYBA CST7 RNF13 KATNBL1 S100A12 GNPDA1 CHMP4B MT-ND4 RPS15A SLC43A3 PTPRC FMNL1 RPL7A EIF1 GAPDH FLNA NAIP LIMS1 RPL17 NFE2L2 FPR2 TMSB4X ACSL1 RPLP0 CD164 CDC42SE1 ARL8B FOS ADAM8 NAPA TNFAIP3 COX6B1 EEF1A1 PTMA FLOT1 SEC22B SLC2A3 PSMB3 IGSF6 SDCBP PTPRE PCBP1 CLCN7 RNF144B RHOB RPS29 TALDO1 SOD2 IVNS1ABP VPS4B VSIR NAMPT RSRP1 RGS2 RESF1 ALPL GNB1 RPS27A HNRNPK ADM ZNF267 PREX1 RBPJ TREM1 TOM1 RPL29 PRELID1 RNF213 CMTM2 GBP2 TNIP1 PFKFB3 CALM2 EFHD2 WBP2 USF2 PTGER4 ACTG1 RPL19 NEDD8 IER3 TNFRSF14 ARHGDIB RPL24 ZNF429 NINJ1 TXN ARHGAP30 FGR NDRG1 UBC MYL12B ACSL5 SPAG9 EMP3 CD83 CARD16 CNN2 RAP1A PRDX5 PTAFR MT-ND1 BEST1 PELI1 DOK3 RNF149 IL6R MT2A RAB5C IRF1 ITGB2 CD14 FKBP1A TXNIP NCF1 SLC11A1 REL GRB2 SIRPA CTSS SLAMF7 MT-ND4L WDR1 MT-CO3 HIF1A CSF3R SRRM2 TRIR BRI3 LAMP2 CDC42 SERPINA1 CDKN1A IQGAP1 DAD1 PAK2 IDS CKLF JUNB ASPH JMJD6 USP15 RACK1 COX8A BRK1 S100A6 RPL13 RPL35A SH3BP5 BASP1 HMOX1 ARF1 YWHAB NUMB UBE2R2 SF3B1 ACTB FFAR2 IL4R COPE CAST DOCK4 RAC1 CD74 NIBAN1 STX3 ETS2 ATP6V1B2 LRRFIP1 GMFG

Column: rccm.202407-1454OCS8.xlsx-6A_-_Hyperinflammatory_ARDS-ligand
Genes (17): SELPLG HLA-F PECAM1 HLA-A HLA-B HLA-C PTPRC RETN FN1 NAMPT IL1B GRN CD86 MIF HLA-E THBS1 CD99

Column: rccm.202407-1454OCS8.xlsx-6A_-_Hyperinflammatory_ARDS-receptor
Genes (14): IL1R2 CD99 CTLA4 SELL CD36 SDC4 SORT1 CD47 CD8B TLR4 PECAM1 CAP1 CD8A MRC1

Column: rccm.202407-1454OCS8.xlsx-6A_-_Hyperinflammatory_ARDS-pathway_name
Genes (11): GRN PECAM1 CD86 IL1A NAMPT THBS1 CD99 MIF FN1 PTPRC SELPLG

Column: rccm.202407-1454OCS8.xlsx-6B_-_Hypoinflammatory_ARDS-ligand
Genes (28): HLA-DRB5 CD99 HLA-DRB1 ITGB2 LGALS9 HLA-DMB MIF TNFSF13B HLA-DPB1 HLA-DMA SPP1 HLA-DRA CSF1 TNFSF14 PTPRC HLA-DOB CD22 APP ICAM1 CLEC2B ADGRE5 ANXA1 HLA-F CD69 HLA-DQA1 HLA-DPA1 HLA-DQB1 CLEC2D

Column: rccm.202407-1454OCS8.xlsx-6B_-_Hypoinflammatory_ARDS-receptor
Genes (18): CSF1R CD99 CD22 ICAM1 CD55 TNFRSF13C PTPRC CD4 SPN LILRB1 CD44 TNFRSF13B PILRA HAVCR2 TNFRSF14 CD74 FPR1 KLRB1

Column: rccm.202407-1454OCS8.xlsx-6B_-_Hypoinflammatory_ARDS-pathway_name
Genes (10): CD22 SPP1 ITGB2 ADGRE5 CD99 TNFSF14 PTPRC TNFSF13B MIF APP

Column: rccm.202407-1454OCS9.xlsx-Sheet1-biomarker
Genes (63): TNFRSF11B CCL19 CD5 CD8A CCL7 STAMBP TNF CCL8 CCL2 CXCL5 ADA TNFSF10 IL17C CCL13 CCL4 TNFSF11 LTA TNFRSF9 CXCL9 HGF KITLG IL18 TNFSF14 DNER CCL3 VEGFA FGF19 CX3CL1 IL6 CXCL6 SULT1A1 CXCL8 TNFSF12 IL10RB CXCL1 CSF1 CXCL10 IFNG LIFR CXCL11 IL7 CCL28 IL12B CCL23 MMP10 CD6 OSM S100A12 CD274 CST5 SIRT2 CCL11 CD244 CD40 CDCP1 IL10 NTF3 TGFA CCL25 CCL20 IL17A AXIN1 SLAMF1
